Source: Rummagene, which extracts columns of genes from supplementary tables. Genes are given as human symbols even where the study used another organism, and not in the table's order.

Genes (10): KMT2A, SETD7, KMT5A, SMYD2, KMT5C, KMT2D, SETDB1, DOT1L, EZH2, SETD2
Column: v1.xml-Table_1-KMT

Paper: PMC13801908
